Paper: PMC8722201 (part 2 of 4)
Gene lists read by software from the paper's tables and supplementary files (Rummagene). Names were converted to human gene symbols, whatever the organism studied; row order is not kept.

Column: 12920_2021_1143_MOESM7_ESM.xlsx-BLCA-Unnamed_42
Caption: only CDKN2A and CDKN2A-AS1 were found using the deleted genes (Fig. 2B; Additional file **7**)  Additional file 7: Table S4. GISTIC2.0 results of deleted genes in CDC, BLCA, KIRC and KIRP cohorts
Genes (106): ACAA2, ALPK2, ARK2C, ARK2N, ATP5F1A, ATP8B1, BCL2, BOD1L2, C18orf32, C18orf54, CBLN2, CCBE1, CCDC102B, CCDC68, CD226, CDH19, CDH20, CDH7, CELF4, CFAP53, CPLX4, CTIF, CXXC1, DCC, DOK6, DSEL, DYM, DYNAP, ELAC1, ELOA2, EPG5, FECH, GRP, HAUS1, HDHD2, HMSD, IER3IP1, KATNAL2, KDSR, KIAA1328, LIPG, LMAN1, LOXHD1, MALT1, MAPK4, MBD1, MBD2, MC4R, ME2, MEX3C, MRO, MYO5B, NARS1, NEDD4L, NETO1, ONECUT2, PHLPP1, PIAS2, PIGN, PIK3C3, PMAIP1, POLI, PSTPIP2, RAB27B, RAX, RELCH, RIT2, RNF152, RPL17, RPL17-C18orf32, RTTN, SEC11C, SERPINB10, SERPINB11, SERPINB12, SERPINB13, SERPINB2, SERPINB3, SERPINB4, SERPINB5, SERPINB7, SERPINB8, SETBP1, SIGLEC15, SKA1, SKOR2, SLC14A1, SLC14A2, SMAD2, SMAD4, SMAD7, SOCS6, ST8SIA3, ST8SIA5, STARD6, SYT4, TCF4, TMX3, TNFRSF11A, TPGS2, TXNL1, VPS4B, WDR7, ZBTB7C, ZCCHC2, ZNF532

Column: 12920_2021_1143_MOESM7_ESM.xlsx-KIRC-Unnamed_3
Caption: only CDKN2A and CDKN2A-AS1 were found using the deleted genes (Fig. 2B; Additional file **7**)  Additional file 7: Table S4. GISTIC2.0 results of deleted genes in CDC, BLCA, KIRC and KIRP cohorts
Genes (55): ACKR3, AGXT, ANKMY1, ANO7, AQP12A, AQP12B, ASB1, ATG4B, BOK, CAPN10, COL6A3, COPS8, COPS9, D2HGDH, DTYMK, DUSP28, ERFE, ESPNL, FARP2, GAL3ST2, GPC1, GPR35, HDAC4, HDLBP, HES6, IFT54, ILKAP, ING5, KIF1A, KLHL30, LRRFIP1, MAB21L4, MLPH, MTERF4, NDUFA10, NEU4, OR6B2, OR6B3, OTOS, PASK, PDCD1, PER2, PPP1R7, PRLH, RAB17, RAMP1, RBM44, RNPEPL1, RTP5, SCLY, SNED1, STK25, THAP4, TWIST2, UBE2F

Column: 12920_2021_1143_MOESM7_ESM.xlsx-KIRC-Unnamed_13
Caption: only CDKN2A and CDKN2A-AS1 were found using the deleted genes (Fig. 2B; Additional file **7**)  Additional file 7: Table S4. GISTIC2.0 results of deleted genes in CDC, BLCA, KIRC and KIRP cohorts
Genes (211): ABCB10, ACBD3, ACTA1, ACTN2, ADSS2, AGT, AHCTF1, AIDA, AKT3, ARF1, ARID4B, ARV1, B3GALNT2, BECN2, BPNT1, BROX, C1orf115, C1orf198, C1orf35, CAPN2, CAPN8, CAPN9, CATSPERE, CCDC185, CCSAP, CDC42BPA, CEP170, CHML, CHRM3, CNIH3, CNIH4, CNST, COA6, COG2, COQ8A, COX20, DEGS1, DESI2, DISC1, DISP1, DNAH14, DRC8, DUSP10, EDARADD, EGLN1, ENAH, EPHX1, EPRS1, ERO1B, ESRRG, EXO1, EXOC8, FAM177B, FAM89A, FBXO28, FH, FMN2, FSAF1, GALNT2, GCSAML, GGPS1, GJC2, GNG4, GNPAT, GPATCH2, GPR137B, GREM2, GUK1, H2AC25, H2BC26, H3-3A, H3-4, HEATR1, HHIPL2, HLX, HNRNPU, IARS2, IBA57, IRF2BP2, ITPKB, JMJD4, KCNK1, KIF26B, KMO, LBR, LEFTY1, LEFTY2, LGALS8, LIN9, LYPD8, LYPLAL1, LYST, MAP10, MAP1LC3C, MAP3K21, MARK1, MIA3, MIXL1, MRPL55, MT1HL1, MTR, NID1, NLRP3, NTPCR, NUP133, NVL, OBSCN, OPN3, OR11L1, OR13G1, OR14A16, OR14C36, OR14I1, OR1C1, OR2AK2, OR2B11, OR2C3, OR2G2, OR2G3, OR2G6, OR2L13, OR2L2, OR2L3, OR2L5, OR2L8, OR2M2, OR2M3, OR2M4, OR2M5, OR2M7, OR2T1, OR2T10, OR2T11, OR2T12, OR2T2, OR2T27, OR2T29, OR2T3, OR2T33, OR2T34, OR2T35, OR2T4, OR2T5, OR2T6, OR2T8, OR2W3, OR6F1, PARP1, PCNX2, PGBD2, PGBD5, PLD5, PRSS38, PSEN2, PYCR2, RAB3GAP2, RAB4A, RBM34, RGS7, RHOU, RNF187, RRP15, RYR2, SCCPDH, SDCCAG8, SDE2, SH3BP5L, SIPA1L2, SLC30A10, SLC35F3, SMYD3, SNAP47, SPATA17, SPMIP3, SPRTN, SRP9, STUM, SUSD4, TAF1A, TAF5L, TARBP1, TBCE, TFB2M, TGFB2, TLR5, TMEM63A, TOMM20, TP53BP2, TRIM11, TRIM17, TRIM58, TRIM67, TSNAX, TTC13, URB2, USH2A, VN1R5, WDR26, WDR64, WNT3A, WNT9A, ZBTB18, ZNF124, ZNF496, ZNF669, ZNF670, ZNF672, ZNF678, ZNF692, ZNF695, ZP4

Column: 12920_2021_1143_MOESM7_ESM.xlsx-KIRC-Unnamed_14
Caption: only CDKN2A and CDKN2A-AS1 were found using the deleted genes (Fig. 2B; Additional file **7**)  Additional file 7: Table S4. GISTIC2.0 results of deleted genes in CDC, BLCA, KIRC and KIRP cohorts
Genes (196): AKAP11, ALG11, ALG5, ALOX5AP, AMER2, ARL11, ATP12A, ATP7B, ATP8A2, B3GLCT, BRCA2, C13orf42, C1QTNF9, C1QTNF9B, CAB39L, CBY2, CCDC122, CCDC169, CCDC169-SOHLH2, CCDC70, CCNA1, CDADC1, CDK8, CDX2, CKAP2, CNMD, COG3, COG6, CPAP, CPB2, CRYL1, CSNK1A1L, CYSLTR2, DCLK1, DGKH, DHRS12, DIAPH3, DLEU7, DNAJC15, EBPL, EEF1AKMT1, ELF1, ENOX1, EPSTI1, ERICH6B, ESD, EXOSC8, FAM124A, FAM216B, FGF9, FLT1, FLT3, FNDC3A, FOXO1, FREM2, FRY, GJA3, GJB2, GJB6, GPALPP1, GPR12, GSX1, GTF2F2, GTF3A, HMGB1, HNRNPA1L2, HSPH1, HTR2A, IFT88, IL17D, INTS6, ITM2B, KATNAL1, KBTBD6, KBTBD7, KCNRG, KCTD4, KL, KPNA3, LACC1, LATS2, LCP1, LHFPL6, LNX2, LPAR6, LRCH1, LRRC63, MAB21L1, MED4, MEDAG, MICU2, MIPEP, MLNR, MPHOSPH8, MRPL57, MRPS31, MTIF3, MTMR6, MTRF1, MTUS2, N4BP2L1, N4BP2L2, NAA16, NBEA, NEK3, NEK5, NHLRC3, NUDT15, NUFIP1, NUP58, OLFM4, PABPC3, PAN3, PARP4, PCDH17, PCDH8, PDS5B, PDX1, PHF11, POLR1D, POMP, POSTN, PROSER1, PRR20A, PRR20B, PRR20C, PRR20D, PSPC1, RASL11A, RB1, RCBTB1, RCBTB2, RFC3, RFXAP, RGCC, RNASEH2B, RNF17, RNF6, RPL21, RUBCNL, RXFP2, SACS, SAP18, SERP2, SERPINE3, SERTM1, SETDB2, SETDB2-PHF11, SGCG, SHISA2, SIAH3, SKA3, SLC25A15, SLC25A30, SLC46A3, SLC7A1, SMAD9, SMIM2, SOHLH2, SPART, SPATA13, SPRYD7, STARD13, STOML3, SUCLA2, SUGT1, SUPT20H, TDRD3, TEX26, THSD1, TMEM272, TNFRSF19, TNFSF11, TPT1, TPTE2, TRIM13, TRPC4, TSC22D1, TUBA3C, UBL3, UFM1, URAD, USP12, USPL1, UTP14C, VPS36, VWA8, WASF3, WBP4, WDFY2, XPO4, ZAR1L, ZC3H13, ZDHHC20, ZMYM2, ZMYM5

Column: 12920_2021_1143_MOESM7_ESM.xlsx-KIRC-Unnamed_17
Caption: only CDKN2A and CDKN2A-AS1 were found using the deleted genes (Fig. 2B; Additional file **7**)  Additional file 7: Table S4. GISTIC2.0 results of deleted genes in CDC, BLCA, KIRC and KIRP cohorts
Genes (147): ABLIM1, ABRAXAS2, ACADSB, ACSL5, ADAM12, ADAM8, ADD3, ADGRA1, ADRA2A, ADRB1, AFAP1L2, ARMS2, ATE1, ATRNL1, BAG3, BBIP1, BCCIP, BNIP3, BTBD16, BUB3, C10orf120, C10orf143, C10orf88, C10orf90, CACUL1, CALY, CASP7, CCDC172, CCDC186, CFAP46, CHST15, CLRN3, CPXM2, CTBP2, CUZD1, CYP2E1, DCLRE1A, DENND10, DHX32, DMBT1, DOCK1, DPYSL4, DUSP5, DUX4, EBF3, ECHS1, EDRF1, EEF1AKMT2, EIF3A, EMX2, ENO4, FAM204A, FAM24A, FAM24B, FAM53B, FANK1, FGFR2, FHIP2A, FOXI2, FRG2B, FUOM, GFRA1, GLRX3, GPAM, GPR26, GRK5, HABP2, HMX2, HMX3, HSPA12A, HTRA1, IKZF5, INPP5A, INPP5F, INSYN2A, JAKMIP3, KCNK18, KNDC1, LHPP, LRRC27, MCMBP, MGMT, MKI67, MMP21, MTG1, MXI1, NANOS1, NHLRC2, NKX1-2, NKX6-2, NPS, NRAP, NSMCE4A, OAT, PAOX, PDCD4, PDZD8, PLEKHA1, PLEKHS1, PLPP4, PNLIP, PNLIPRP1, PNLIPRP2, PNLIPRP3, PPP2R2D, PRAP1, PRDX3, PRLHR, PSTK, PTPRE, PWWP2B, RAB11FIP2, RBM20, RGS10, RPL21, SCART1, SEC23IP, SFXN4, SHOC2, SHTN1, SLC18A2, SMC3, SMNDC1, SPMIP5, SPRN, STK32C, SYCE1, TACC2, TCERG1L, TCF7L2, TDRD1, TECTB, TEX36, TIAL1, TRUB1, TUBGCP2, UROS, UTF1, VAX1, VENTX, VTI1A, VWA2, WDR11, XPNPEP1, ZDHHC6, ZNF511, ZRANB1

Column: 12920_2021_1143_MOESM7_ESM.xlsx-KIRC-Unnamed_19
Caption: only CDKN2A and CDKN2A-AS1 were found using the deleted genes (Fig. 2B; Additional file **7**)  Additional file 7: Table S4. GISTIC2.0 results of deleted genes in CDC, BLCA, KIRC and KIRP cohorts
Genes (1027): A4GNT, AADAC, AADACL2, ABCC5, ABCF3, ABHD10, ABHD14A, ABHD14A-ACY1, ABHD14B, ABHD5, ABHD6, ABI3BP, ABTB1, ACAA1, ACAD11, ACAD9, ACAP2, ACKR2, ACKR4, ACOX2, ACP3, ACTL6A, ACTR8, ACTRT3, ACVR2B, ACY1, ADAMTS9, ADCY5, ADGRG7, ADIPOQ, ADPRH, AGTR1, AHSG, ALAS1, ALCAM, ALDH1L1, ALG1L2, ALG3, ALS2CL, AMIGO3, AMOTL2, AMT, ANAPC13, ANKRD28, ANKUB1, ANO10, AP2M1, APEH, APOD, APPL1, ARF4, ARGFX, ARHGAP31, ARHGEF26, ARHGEF3, ARIH2, ARL13B, ARL14, ARL6, ARL6IP5, ARL8B, ARMC8, ARPC4, ARPC4-TTLL3, ARPP21, ASB14, ASTE1, ATG3, ATG7, ATP11B, ATP13A3, ATP13A4, ATP13A5, ATP1B3, ATP2B2, ATP2C1, ATP6V1A, ATR, ATRIP, ATXN7, AZI2, B3GALNT1, B3GNT5, B4GALT4, BAP1, BBX, BCHE, BCL6, BDH1, BFSP2, BHLHE40, BOC, BRK1, BRPF1, BSN, BTD, BTLA, C3orf18, C3orf22, C3orf38, C3orf49, C3orf52, C3orf62, C3orf70, C3orf80, CACNA1D, CACNA2D2, CACNA2D3, CADM2, CADPS, CAMK1, CAMK2N2, CAMKV, CAMP, CAND2, CAPN7, CASR, CAV3, CBLB, CCDC12, CCDC13, CCDC14, CCDC174, CCDC191, CCDC39, CCDC50, CCDC51, CCDC54, CCDC66, CCDC71, CCDC80, CCK, CCNL1, CCR1, CCR2, CCR3, CCR4, CCR5, CCR8, CCR9, CCRL2, CD200, CD200R1, CD200R1L, CD47, CD80, CD86, CD96, CDC25A, CDCP1, CDHR4, CDV3, CELSR3, CEP15, CEP19, CEP63, CEP70, CEP97, CFAP100, CFAP20DC, CFAP44, CFAP91, CFAP92, CGGBP1, CHCHD4, CHCHD6, CHDH, CHL1, CHMP2B, CHRD, CHST13, CHST2, CIDEC, CIMIP7, CIP2A, CISH, CLASP2, CLCN2, CLDN1, CLDN11, CLDN16, CLDN18, CLDND1, CLEC3B, CLRN1, CLSTN2, CMC1, CMSS1, CMTM6, CMTM7, CMTM8, CNBP, CNOT10, CNTN3, CNTN4, CNTN6, COL6A5, COL6A6, COL7A1, COL8A1, COLQ, COMMD2, COPB2, COPG1, COX17, CP, CPA3, CPB1, CPN2, CPNE4, CPNE9, CPOX, CRBN, CRELD1, CRIPTO, CRTAP, CRYBG3, CRYGS, CSPG5, CSRNP1, CSTA, CTDSPL, CTNNB1, CX3CR1, CXCR6, CYB561D2, CYP8B1, DAG1, DALRD3, DAZL, DBR1, DCAF1, DCBLD2, DCLK3, DCP1A, DCUN1D1, DENND6A, DGKG, DHFR2, DHX30, DHX36, DIPK2A, DLEC1, DLG1, DNAH1, DNAH12, DNAJB11, DNAJB8, DNAJC13, DNAJC19, DNASE1L3, DOCK3, DPH3, DPPA2, DPPA4, DRC9, DRD3, DTX3L, DUSP7, DVL3, DYNC1LI1, DYNLT2B, DZIP1L, DZIP3, EAF1, EAF2, EBLN2, ECE2, ECT2, EDEM1, EEFSEC, EFCAB12, EFCC1, EFHB, EHHADH, EIF1B, EIF2A, EIF2B5, EIF4A2, EIF4E3, EIF4G1, EIF5A2, ELP6, EMC3, ENTPD3, EOGT, EOMES, EPHA3, EPHA6, EPHB1, EPHB3, EPM2AIP1, ERC2, ERICH6, ESYT3, ETV5, EXOG, EXOSC7, FAIM, FAM107A, FAM131A, FAM162A, FAM194C, FAM3D, FAM43A, FANCD2, FANCD2OS, FBLN2, FBXL2, FBXO40, FBXO45, FBXW12, FETUB, FEZF2, FGD5, FGF12, FHIT, FILIP1L, FLNB, FNDC3B, FOXL2, FOXL2NB, FOXP1, FRG2C, FRMD4B, FSTL1, FXR1, FYCO1, FYTTD1, GABRR3, GADL1, GALNT15, GAP43, GASK1A, GATA2, GBE1, GCSAM, GFM1, GHRL, GHSR, GK5, GLB1, GLT8D1, GLYCTK, GMNC, GMPPB, GMPS, GNAI2, GNAT1, GNB4, GNL3, GOLGA4, GOLGB1, GOLIM4, GORASP1, GP5, GP9, GPD1L, GPR149, GPR15, GPR156, GPR160, GPR171, GPR27, GPR62, GPR87, GPX1, GRAMD1C, GRIP2, GRK7, GRM2, GRM7, GSK3B, GTF2E1, GTPBP8, GUCA1C, GXYLT2, GYG1, H1-10, H1-8, HACD2, HACL1, HCLS1, HDAC11, HEG1, HEMK1, HES1, HESX1, HGD, HHATL, HHLA2, HIGD1A, HLTF, HMCES, HPS3, HRG, HRH1, HSPBAP1, HTR1F, HTR3C, HTR3D, HTR3E, HYAL1, HYAL2, HYAL3, IFRD2, IFT122, IFT57, IFT80, IGF2BP2, IGSF10, IGSF11, IHO1, IL12A, IL17RB, IL17RC, IL17RD, IL17RE, IL1RAP, IL20RB, IL5RA, ILDR1, IMPDH2, IMPG2, INKA1, IP6K1, IP6K2, IQCB1, IQCF1, IQCF2, IQCF3, IQCF5, IQCF6, IQCJ, IQCJ-SCHIP1, IQSEC1, IRAK2, ISY1, ISY1-RAB43, ITGA9, ITGB5, ITIH1, ITIH3, ITIH4, ITPR1, JAGN1, KALRN, KAT2B, KBTBD12, KBTBD8, KCNAB1, KCNH8, KCNMB2, KCNMB3, KCTD6, KIAA1143, KIF15, KIF9, KLF15, KLHDC8B, KLHL18, KLHL24, KLHL40, KLHL6, KNG1, KPNA1, KPNA4, KRABD1, KY, LAMB2, LAMP3, LARS2, LEKR1, LHFPL4, LIMD1, LIPH, LMCD1, LMLN, LMOD3, LNP1, LPP, LRCH3, LRIG1, LRRC15, LRRC2, LRRC31, LRRC34, LRRC3B, LRRC58, LRRFIP2, LRRIQ4, LRRN1, LRTM1, LSAMP, LSG1, LSM3, LSMEM2, LTF, LXN, LYZL4, LZTFL1, MAGEF1, MAGI1, MANF, MAP3K13, MAP4, MAP6D1, MAPKAPK3, MASP1, MB21D2, MBD4, MBNL1, MCCC1, MCF2L2, MCM2, MECOM, MED12L, MELTF, METTL6, MFN1, MFSD1, MGLL, MISO1, MITF, MIX23, MKRN2, MKRN2OS, MLF1, MLH1, MME, MOBP, MON1A, MORC1, MRAS, MRPL3, MRPL47, MRPS22, MRPS25, MSL2, MST1, MST1R, MTMR14, MUC13, MUC20, MUC4, MUSTN1, MYD88, MYH15, MYL3, MYLK, MYNN, MYRIP, NAA50, NAALADL2, NBEAL2, NCBP2, NCBP2AS2, NCEH1, NCK1, NCKIPSD, NDUFAF3, NDUFB4, NDUFB5, NECTIN3, NEK10, NEK11, NEK4, NFKBIZ, NGLY1, NICN1, NISCH, NIT2, NKIRAS1, NKTR, NLGN1, NMD3, NME6, NME9, NMNAT3, NPHP3, NPRL2, NR1D2, NR1I2, NR2C2, NRROS, NSUN3, NT5DC2, NUDT16, NUP210, NXPE3, OGG1, OPA1, OR5AC2, OR5H1, OR5H14, OR5H15, OR5H2, OR5H6, OR5K1, OR5K2, OR5K3, OR5K4, OSBPL10, OSBPL11, OSTN, OTOL1, OXNAD1, OXSM, OXSR1, OXTR, P2RY1, P2RY12, P2RY13, P2RY14, P3H2, P4HTM, PAK2, PAQR9, PARL, PARP14, PARP15, PARP3, PARP9, PBRM1, PCBP4, PCCB, PCNP, PCOLCE2, PCYT1A, PDCD10, PDCD6IP, PDE12, PDHB, PDIA5, PDZRN3, PEX5L, PFKFB4, PFN2, PHC3, PHF7, PHLDB2, PIGX, PIGZ, PIK3CA, PIK3CB, PIK3R4, PLA1A, PLAAT1, PLCD1, PLCH1, PLCL2, PLCXD2, PLD1, PLOD2, PLS1, PLSCR1, PLSCR2, PLSCR4, PLSCR5, PLXNA1, PLXNB1, PLXND1, POC1A, PODXL2, POGLUT1, POLQ, POLR2H, POMGNT2, POPDC2, POU1F1, PP2D1, PPARG, PPM1L, PPM1M, PPP1R2, PPP2R3A, PPP4R2, PRICKLE2, PRKAR2A, PRKCD, PRKCI, PROK2, PROS1, PRR23A, PRR23B, PRR23C, PRR23E, PRRT3, PRSS50, PSMD2, PSMD6, PTH1R, PTPN23, PTPRG, PTX3, PXK, PXYLP1, PYDC2, QRICH1, QTRT2, RAB43, RAB5A, RAB6B, RAB7A, RABL3, RAD18, RAD54L2, RAF1, RAP2B, RARB, RARRES1, RASA2, RASSF1, RBM15B, RBM5, RBM6, RBMS3, RBP1, RBP2, RBSN, RETNLB, RFC4, RFT1, RFTN1, RHO, RHOA, RIOX2, RMP64, RNF123, RNF13, RNF168, RNF7, ROBO1, ROBO2, ROPN1, ROPN1B, RPL14, RPL15, RPL22L1, RPL24, RPL29, RPL32, RPL35A, RPL39L, RPN1, RPP14, RPSA, RPUSD3, RRP9, RSRC1, RTP1, RTP2, RTP3, RTP4, RUBCN, RUVBL1, RYBP, RYK, SACM1L, SAMD7, SATB1, SCAP, SCHIP1, SCN10A, SCN11A, SCN5A, SEC13, SEC22A, SEC22C, SEC61A1, SEC62, SELENOK, SELENOT, SEMA3B, SEMA3F, SEMA3G, SEMA5B, SENP2, SENP5, SENP7, SERP1, SERPINI1, SERPINI2, SETD2, SETD5, SETMAR, SFMBT1, SGO1, SH3BP5, SHISA5, SHOX2, SHQ1, SI, SIAH2, SIDT1, SKIL, SLC12A8, SLC15A2, SLC22A13, SLC22A14, SLC25A20, SLC25A26, SLC25A36, SLC25A38, SLC26A6, SLC2A2, SLC33A1, SLC35A5, SLC35G2, SLC38A3, SLC41A3, SLC49A4, SLC4A7, SLC51A, SLC6A1, SLC6A11, SLC6A20, SLC6A6, SLC7A14, SLC9A9, SLC9C1, SLCO2A1, SLITRK3, SLMAP, SMARCC1, SMC4, SMCO1, SNRK, SNTN, SNX4, SOX14, SOX2, SPATA12, SPATA16, SPCS1, SPICE1, SPINK8, SPSB4, SPTSSB, SRGAP3, SRPRB, SS18L2, SSR3, SST, SSUH2, ST3GAL6, ST6GAL1, STAB1, STAC, STAG1, STIMATE, STIMATE-MUSTN1, STT3B, STX19, STXBP5L, SUCLG2, SUCNR1, SUMF1, SUSD5, SYN2, SYNPR, TADA3, TAFA1, TAFA4, TAGLN3, TAMM41, TASOR, TATDN2, TBC1D23, TBC1D5, TBCCD1, TBL1XR1, TCAIM, TCTA, TEX264, TEX55, TF, TFDP2, TFG, TFRC, TGFBR2, TGM4, THOC7, THPO, THRB, THUMPD3, TIGIT, TIMMDC1, TIMP4, TIPARP, TKT, TLR9, TM4SF1, TM4SF18, TM4SF19, TM4SF4, TMA7, TMCC1, TMEM108, TMEM115, TMEM158, TMEM207, TMEM212, TMEM39A, TMEM40, TMEM41A, TMEM42, TMEM43, TMEM44, TMEM45A, TMEM89, TMF1, TMIE, TMPPE, TMPRSS7, TNFSF10, TNIK, TNK2, TNNC1, TOMM70, TOP2B, TOPAZ1, TOPBP1, TP63, TPRA1, TPRG1, TRA2B, TRAIP, TRAK1, TRANK1, TRAT1, TREX1, TRH, TRIM42, TRIM59, TRIM71, TRMT10C, TRNT1, TRPC1, TSC22D2, TSEN2, TTC14, TTC21A, TTLL3, TUSC2, TWF2, TXNRD3, U2SURP, UBA3, UBA5, UBA7, UBE2E1, UBE2E2, UBP1, UBXN7, UCN2, ULK4, UMPS, UPK1B, UQCC5, UQCRC1, UROC1, USF3, USP13, USP19, USP4, UTS2B, VEPH1, VGLL3, VGLL4, VHL, VILL, VIPR1, VPS8, VWA5B2, WDR48, WDR49, WDR53, WDR5B, WDR6, WDR82, WNT5A, WNT7A, WWTR1, XCR1, XIRP1, XPC, XRN1, XXYLT1, XYLB, YEATS2, ZBBX, ZBED2, ZBTB11, ZBTB20, ZBTB38, ZBTB47, ZCWPW2, ZDHHC19, ZDHHC23, ZDHHC3, ZIC1, ZIC4, ZKSCAN7, ZMAT3, ZMYND10, ZNF148, ZNF197, ZNF35, ZNF385D, ZNF445, ZNF501, ZNF502, ZNF589, ZNF619, ZNF620, ZNF621, ZNF639, ZNF654, ZNF660, ZNF662, ZNF717, ZNF80, ZNF852, ZNF860, ZPLD1, ZXDC

Column: 12920_2021_1143_MOESM7_ESM.xlsx-KIRP-Unnamed_2
Caption: only CDKN2A and CDKN2A-AS1 were found using the deleted genes (Fig. 2B; Additional file **7**)  Additional file 7: Table S4. GISTIC2.0 results of deleted genes in CDC, BLCA, KIRC and KIRP cohorts
Genes (77): ACAP3, ACTRT2, AGRN, ANKRD65, ARHGEF16, ATAD3A, ATAD3B, ATAD3C, AURKAIP1, B3GALT6, C1QTNF12, C1orf159, C1orf174, CALML6, CCDC27, CCNL2, CDK11A, CDK11B, CEP104, CFAP74, CPTP, DFFB, DVL1, FAAP20, FNDC10, GABRD, GNB1, HES4, HES5, INTS11, ISG15, KLHL17, LRRC47, MEGF6, MIB2, MMEL1, MMP23B, MORN1, MRPL20, MXRA8, NADK, NOC2L, OR4F16, OR4F29, OR4F5, PANK4, PERM1, PEX10, PLCH2, PLEKHN1, PRDM16, PRKCZ, PRXL2B, PUSL1, RER1, RNF223, SAMD11, SCNN1D, SDF4, SKI, SLC35E2B, SMIM1, SSU72, TAS1R3, TMEM240, TMEM278, TMEM52, TNFRSF14, TNFRSF18, TNFRSF4, TP73, TPRG1L, TTC34, TTLL10, UBE2J2, VWA1, WRAP73

Column: 12920_2021_1143_MOESM7_ESM.xlsx-KIRP-Unnamed_3
Caption: only CDKN2A and CDKN2A-AS1 were found using the deleted genes (Fig. 2B; Additional file **7**)  Additional file 7: Table S4. GISTIC2.0 results of deleted genes in CDC, BLCA, KIRC and KIRP cohorts
Genes (206): AAMP, ABCB6, ACKR3, ACSL3, AGAP1, AGFG1, AGXT, ALPG, ALPI, ALPP, ANKMY1, ANKZF1, ANO7, AP1S3, AQP12A, AQP12B, ARL4C, ARMC9, ARPC2, ASB1, ASB18, ASIC4, ATG16L1, ATG4B, ATG9A, B3GNT7, BCS1L, BOK, C2orf72, CAB39, CAPN10, CATIP, CCL20, CDK5R2, CFAP65, CHPF, CHRND, CHRNG, CNOT9, CNPPD1, COL4A3, COL4A4, COL6A3, COPS7B, COPS8, COPS9, CRYBA2, CTDSP1, CUL3, CXCR1, CXCR2, CYP27A1, D2HGDH, DAW1, DES, DGKD, DIS3L2, DNAJB2, DNER, DNPEP, DOCK10, DRC11, DTYMK, DUSP28, ECEL1, EFHD1, EIF4E2, EPHA4, ERFE, ESPNL, FAM124B, FARP2, FARSB, FBXO36, FEV, GAL3ST2, GBX2, GIGYF2, GLB1L, GMPPA, GPBAR1, GPC1, GPR35, GPR55, HDAC4, HDLBP, HES6, HJURP, HTR2B, IFT54, IGFBP2, IGFBP5, IHH, ILKAP, ING5, INHA, INPP5D, IRS1, ITM2C, KCNE4, KCNJ13, KIF1A, KLHL30, LRRFIP1, MAB21L4, MFF, MLPH, MOGAT1, MROH2A, MRPL44, MTERF4, NDUFA10, NEU2, NEU4, NGEF, NHEJ1, NMUR1, NPPC, NUCLEOLIN, NYAP2, OBSL1, OR6B2, OR6B3, OTOS, PASK, PAX3, PDCD1, PDE6D, PER2, PID1, PLCD4, PNKD, PPP1R7, PRKAG3, PRLH, PRSS56, PSMD1, PTMA, PTPRN, RAB17, RAMP1, RBM44, RESP18, RETREG2, RHBDD1, RNF25, RNPEPL1, RTP5, RUFY4, SAG, SCG2, SCLY, SERPINE2, SGPP2, SH3BP4, SLC11A1, SLC16A14, SLC19A3, SLC23A3, SLC4A3, SNED1, SNORC, SP100, SP110, SP140, SP140L, SPATA3, SPEG, SPHKAP, SPP2, STK11IP, STK16, STK25, STK36, TEX44, THAP4, TIGD1, TM4SF20, TMBIM1, TMEM198, TNP1, TNS1, TRIP12, TRPM8, TTLL4, TUBA4A, TUBA4B, TWIST2, UBE2F, UGT1A1, UGT1A10, UGT1A3, UGT1A4, UGT1A5, UGT1A6, UGT1A7, UGT1A8, UGT1A9, USP37, USP40, VIL1, WDFY1, WNT10A, WNT6, ZFAND2B, ZNF142

Column: 12920_2021_1143_MOESM7_ESM.xlsx-KIRP-Unnamed_4
Caption: only CDKN2A and CDKN2A-AS1 were found using the deleted genes (Fig. 2B; Additional file **7**)  Additional file 7: Table S4. GISTIC2.0 results of deleted genes in CDC, BLCA, KIRC and KIRP cohorts
Genes (101): AASDHPPT, ACAT1, ALG9, ALKBH8, ANGPTL5, ANKK1, APOA1, APOA4, APOA5, APOC3, ARHGAP20, ATM, BCO2, BIRC2, BIRC3, BTG4, BUD13, C11orf52, C11orf65, C11orf71, C11orf87, CADM1, CARD16, CARD18, CASP1, CASP12, CASP4, CASP5, CEP126, CFAP300, CFAP68, CLDN25, CRYAB, CUL5, CWF19L2, DCUN1D5, DDI1, DDX10, DIXDC1, DLAT, DRD2, DYNC2H1, ELMOD1, EXPH5, FDX1, FDXACB1, GRIA4, GUCY1A2, HOATZ, HSPB2, HTR3A, HTR3B, IL18, KBTBD3, LAYN, MMP1, MMP10, MMP12, MMP13, MMP20, MMP27, MMP3, MMP7, MMP8, MSANTD4, NCAM1, NKAPD1, NNMT, NPAT, NXPE1, NXPE2, NXPE4, PDGFD, PIH1D2, PLET1, POGLUT3, POU2AF1, POU2AF2, POU2AF3, PPP2R1B, PTS, RAB39A, RBM7, RDX, REXO2, SDHD, SIK2, SLC35F2, SLN, TEX12, TIMM8B, TMEM123, TMPRSS5, TRPC6, TTC12, USP28, YAP1, ZBTB16, ZC3H12C, ZPR1, ZW10

Column: 12920_2021_1143_MOESM7_ESM.xlsx-KIRP-Unnamed_8
Caption: only CDKN2A and CDKN2A-AS1 were found using the deleted genes (Fig. 2B; Additional file **7**)  Additional file 7: Table S4. GISTIC2.0 results of deleted genes in CDC, BLCA, KIRC and KIRP cohorts
Genes (198): ACTC1, AFG2B, ANKRD63, APBA2, AQR, ARHGAP11A, ARHGAP11B, ATP10A, AVEN, B2M, BAHD1, BLOC1S6, BMF, BUB1B, BUB1B-PAK6, C15orf62, CAPN3, CATSPER2, CCDC32, CCDC9B, CCNDBP1, CDAN1, CDIN1, CEP152, CHAC1, CHP1, CHRFAM7A, CHRM5, CHRNA7, CHST14, CKMT1A, CKMT1B, COXFA4L3, CTDSPL2, CTXN2, CYFIP1, DISP2, DLL4, DNAJC17, DPH6, DUOX1, DUOX2, DUOXA1, DUOXA2, DUT, EHD4, EIF2AK4, EIF3J, ELL3, EMC4, EMC7, ENTREP2, EPB42, EXD1, FAN1, FBN1, FMN1, FRMD5, FSIP1, GABRA5, GABRB3, GABRG3, GANC, GATM, GCHFR, GJD2, GOLGA6L1, GOLGA6L2, GOLGA6L22, GOLGA6L6, GOLGA6L7, GOLGA8A, GOLGA8B, GOLGA8F, GOLGA8G, GOLGA8H, GOLGA8J, GOLGA8K, GOLGA8M, GOLGA8N, GOLGA8O, GOLGA8R, GOLGA8S, GOLGA8T, GOLM2, GPR176, GREM1, HAUS2, HERC2, HYPK, INAFM2, INO80, ITPKA, IVD, JMJD7, JMJD7-PLA2G4B, KATNBL1, KLF13, KNL1, KNSTRN, LCMT2, LPCAT4, LRRC57, LTK, MAGEL2, MAP1A, MAPDA, MAPKBP1, MEIS2, MFAP1, MGA, MKRN3, MTMR10, MYEF2, NDN, NDUFAF1, NIPA1, NIPA2, NOP10, NPAP1, NSMCE3, NUSAP1, NUTM1, OCA2, OIP5, OR4M2, OR4N4, OTUD7A, PAK6, PATL2, PDIA3, PGBD4, PHGR1, PLA2G4B, PLA2G4D, PLA2G4E, PLA2G4F, PLCB2, POTEB, POTEB2, POTEB3, PPIP5K1, PPP1R14D, RAD51, RASGRP1, RHOV, RMDN3, RPAP1, RPUSD2, RTF1, RYR3, SCG5, SEMA6D, SERF2, SERINC4, SHF, SLC12A1, SLC12A6, SLC24A5, SLC28A2, SLC30A4, SNAP23, SNRPN, SNURF, SORD, SPG11, SPINT1, SPRED1, SPTBN5, SQOR, SRP14, STARD9, STRC, TERB2, TGM5, TGM7, THBS1, TJP1, TMCO5A, TMEM62, TMEM87A, TP53BP1, TRIM69, TRPM1, TSLIG3B, TTBK2, TUBGCP4, TUBGCP5, TYRO3, UBE3A, UBR1, VPS18, VPS39, WDR76, ZFYVE19, ZNF106, ZNF770, ZSCAN29

Column: 12920_2021_1143_MOESM7_ESM.xlsx-KIRP-Unnamed_9
Caption: only CDKN2A and CDKN2A-AS1 were found using the deleted genes (Fig. 2B; Additional file **7**)  Additional file 7: Table S4. GISTIC2.0 results of deleted genes in CDC, BLCA, KIRC and KIRP cohorts
Genes (88): ABHD17A, ADAMTSL5, ADAT3, AMH, ANKRD24, AP3D1, APBA3, APC2, ATCAY, ATP8B3, BTBD2, C19orf25, CACTIN, CELF5, CREB3L3, CSNK1G2, DAPK3, DAZAP1, DIRAS1, DOHH, DOT1L, EEF2, EFNA2, FAM174C, FZR1, GADD45B, GAMT, GIPC3, GNA11, GNA15, GNG7, HMG20B, IZUMO4, JSRP1, KLF16, LINGO3, LMNB2, LSM7, MAP2K2, MATK, MBD3, MEX3D, MFSD12, MKNK2, MOB3A, MRPL54, NCLN, NDUFS7, NFIC, NMRK2, OAZ1, ONECUT3, PCSK4, PEAK3, PIAS4, PIP5K1C, PLEKHJ1, PLK5, RAX2, REEP6, REXO1, RPS15, S1PR4, SCAMP4, SF3A2, SGTA, SIRT6, SLC39A3, SMIM24, SPPL2B, TBXA2R, TCF3, TEKTIP1, THOP1, TIMM13, TJP3, TLE2, TLE5, TLE6, TMPRSS9, UQCR11, ZBTB7A, ZFR2, ZNF554, ZNF555, ZNF556, ZNF57, ZNF77

Column: 12920_2021_1143_MOESM7_ESM.xlsx-KIRP-Unnamed_10
Caption: only CDKN2A and CDKN2A-AS1 were found using the deleted genes (Fig. 2B; Additional file **7**)  Additional file 7: Table S4. GISTIC2.0 results of deleted genes in CDC, BLCA, KIRC and KIRP cohorts
Genes (43): ANG, APEX1, ARHGEF40, CCNB1IP1, EDDM3A, EDDM3B, HNRNPC, KLHL33, METTL17, NDRG2, OR11G2, OR11H4, OR11H6, OR4K13, OR4K17, OR4L1, OR4N5, OR5AU1, OR6S1, OSGEP, PARP2, PIP4P1, PNP, RNASE1, RNASE10, RNASE11, RNASE12, RNASE13, RNASE2, RNASE3, RNASE4, RNASE6, RNASE7, RNASE8, RNASE9, RPGRIP1, SLC39A2, SUPT16H, TEP1, TMEM253, TPPP2, TTC5, ZNF219

Column: 12920_2021_1143_MOESM7_ESM.xlsx-KIRP-Unnamed_11
Caption: only CDKN2A and CDKN2A-AS1 were found using the deleted genes (Fig. 2B; Additional file **7**)  Additional file 7: Table S4. GISTIC2.0 results of deleted genes in CDC, BLCA, KIRC and KIRP cohorts
Genes (112): ACAT2, ADGB, AFDN, AGPAT4, AKAP12, ARID1B, C6orf118, C6orf120, CCDC170, CCR6, CEP43, CLDN20, CNKSR3, DACT2, DCPH1, DLL1, DYNLT1, DYNLT2, EPM2A, ERMARD, ESR1, EZR, FAM120B, FBXO30, FBXO5, FNDC1, FRMD1, GINM1, GPR31, GRM1, GTF2H5, IGF2R, IPCEF1, IYD, KATNA1, KIF25, LATS1, LPA, LRP11, MAP3K4, MAS1, MPC1, MRPL18, MTHFD1L, MTRF1L, MYCT1, NOX3, NUP43, OPRM1, PACRG, PCMT1, PDCD2, PDE10A, PHF10, PLEKHG1, PLG, PNLDC1, PPIL4, PPP1R14C, PRKN, PRR18, PSMB1, QKI, RAB32, RAET1E, RAET1G, RAET1L, RGS17, RMND1, RNASET2, RPS6KA2, RSPH3, SAMD5, SASH1, SCAF8, SERAC1, SFT2D1, SHPRH, SLC22A1, SLC22A2, SLC22A3, SMOC2, SNX9, SOD2, STXBP5, SUMO4, SYNE1, SYNJ2, SYTL3, TAB2, TAGAP, TBP, TBXT, TCP1, TFB1M, THBS2, TIAM2, TMEM181, TMEM242, TTLL2, TULP4, ULBP1, ULBP2, ULBP3, UNC93A, UST, VIP, WDR27, WTAP, ZBTB2, ZC3H12D, ZDHHC14

Column: 12920_2021_1143_MOESM7_ESM.xlsx-KIRP-Unnamed_12
Caption: only CDKN2A and CDKN2A-AS1 were found using the deleted genes (Fig. 2B; Additional file **7**)  Additional file 7: Table S4. GISTIC2.0 results of deleted genes in CDC, BLCA, KIRC and KIRP cohorts
Genes (250): AASDHPPT, ABCG4, ACAD8, ACAT1, ACRV1, ADAMTS15, ADAMTS8, ALG9, ALKBH8, ANKK1, APLP2, APOA1, APOA4, APOA5, APOC3, ARCN1, ARHGAP20, ARHGAP32, ARHGEF12, ATM, ATP5MG, B3GAT1, BACE1, BARX2, BCL9L, BCO2, BLID, BSX, BTG4, BUD13, C11orf52, C11orf65, C11orf71, C11orf87, C1QTNF5, C2CD2L, CADM1, CARD16, CARD18, CASP1, CASP12, CASP4, CASP5, CBL, CCDC15, CD3D, CD3E, CD3G, CDON, CENATAC, CEP164, CFAP68, CHEK1, CLDN25, CLMP, CRTAM, CRYAB, CUL5, CWF19L2, CXCR5, DCPS, DDI1, DDX10, DDX25, DDX6, DIXDC1, DLAT, DPAGT1, DRC12, DRD2, DSCAML1, DYNC2H1, EI24, ELMOD1, ESAM, ETS1, EXPH5, FDX1, FDXACB1, FEZ1, FLI1, FOXR1, FOXRED1, FXYD2, FXYD6, FXYD6-FXYD2, FYRD1, GLB1L2, GLB1L3, GRAMD1B, GRIA4, GRIK4, GUCY1A2, H2AX, HEPACAM, HEPN1, HINFP, HMBS, HOATZ, HSPA8, HSPB2, HTR3A, HTR3B, HYLS1, HYOU1, IFT46, IGSF9B, IL10RA, IL18, JAM3, JAML, JHY, KBTBD3, KCNJ1, KCNJ5, KIRREL3, KMT2A, LAYN, MCAM, MPZL2, MPZL3, MSANTD2, MSANTD4, NCAM1, NCAPD3, NECTIN1, NFRKB, NHERF4, NKAPD1, NLRX1, NNMT, NPAT, NRGN, NTM, NXPE1, NXPE2, NXPE4, OAF, OPCML, OR10G4, OR10G7, OR10G8, OR10G9, OR10S1, OR4D5, OR6M1, OR6T1, OR6X1, OR8A1, OR8B12, OR8B2, OR8B3, OR8B4, OR8B8, OR8D1, OR8D2, OR8D4, OR8G1, OR8G5, PAFAH1B2, PANX3, PATE1, PATE2, PATE3, PATE4, PCSK7, PDGFD, PHLDB1, PIH1D2, PKNOX2, PLET1, POGLUT3, POU2AF1, POU2AF2, POU2AF3, POU2F3, PPP2R1B, PRDM10, PTS, PUS3, RAB39A, RBM7, RDX, REXO2, RNF214, RNF26, ROBO3, ROBO4, RPS25, RPUSD4, SC5D, SCN2B, SCN3B, SCN4B, SDHD, SIAE, SIDT2, SIK2, SIK3, SIRAL1, SLC35F2, SLC37A2, SLC37A4, SLN, SMIM35, SNX19, SORL1, SPA17, SPATA19, SRPRA, ST14, ST3GAL4, STT3A, TAGLN, TBCEL, TECTA, TEX12, THY1, THYN1, TIMM8B, TIRAP, TLCD5, TMEM218, TMEM225, TMEM25, TMEM45B, TMPRSS13, TMPRSS4, TMPRSS5, TP53AIP1, TRAPPC4, TREH, TRIM29, TTC12, TTC36, UBASH3B, UBE4A, UPK2, USP2, USP28, VPS11, VPS26B, VSIG2, VWA5A, ZBTB16, ZBTB44, ZC3H12C, ZNF202, ZPR1, ZW10
